Source: Rummagene, which extracts columns of genes from supplementary tables. Genes are given as human symbols even where the study used another organism, and not in the table's order.

Genes (17): NAV3, CCDC97, KCNK5, ZBTB1, EDEM3, GPD2, CYP2A7, WDR81, FAT1, VEGFA, MLLT10, CYP26A1, ZBTB46, AUTS2, SBF2, OAF, NUMA1
Column: v1.xml-Table_2-Nearest_Gene

Paper: PMC7611011
